Gene lists read by software from the paper's tables and supplementary files (Rummagene). Names were converted to human gene symbols, whatever the organism studied; row order is not kept.

Genes (23): KLLN, DLEC1, CYTIP, HOXA5, FAM107A, SFRP1, EPB41L3, PCDH17, BTG3, FHIT, TIMP3, UCHL1, RAP1GAP, MSH2, SFRP5, WIF1, RASSF1, UNC5C, DLK1, KRT19, LRRC3B, HLA-G, SFRP2
Column: 13045_2015_Article_180.nxml--Gene
Caption: been shown to inhibit RCC cell proliferation both in vitro and in xenograft studies [8**1**]  List of genes known to be modified by the methylation status in renal cell cancer (references in the text)TCF-21PCDH17LRRC3BSFRP1RAP1GAPRASSF1UNC5CKILLINKRT19HOXA5MSH-2miR-9-1 and miR-9-3DKKSFRP5GATA-3TIMP-3GREM-1 geneWIF-1UCHL1BTG3TU3A14-3-3 sigmap16SFRP2FHITXAF-1APAF 1DAPK-1DLC-1DLK-1HOX-B-13DAL-1SPINT-2Gamma-cateninConnexin-32EcadHLA-GIL-8CA9/G250CYTIP

Paper: PMC4511443
